Paper: PMC12067853
Source: Rummagene, which extracts columns of genes from supplementary tables. Genes are given as human symbols even where the study used another organism, and not in the table's order.

Column: JOCD-24-e70228.nxml-TABLE_1-Gene
Genes (10): HPRT1, YWHAZ, B2M, NQO1, GUSB, GAPDH, SDHA, RPS6, ACTB, RPL13A
